Paper: PMC3592837
Gene lists read by software from the paper's tables and supplementary files (Rummagene). Names were converted to human gene symbols, whatever the organism studied; row order is not kept.

Column: pone.0058831.s003.doc-0-Mouse_antigens
Caption: CD64, CD32B, TLR-4, SR-BI, LOX-1, caveolin-1 or Na/K ATPase (concentrations between 0.5∼4 µg/ml, see **Table S1**)  Primary Antibodies Used for Western Blot. (DOC)  Click here for additional data file
Genes (6): TLR4, SCARB1, FCGR2B, FCGR1A, CAV1, CD36
